Paper: PMC11785920
Gene lists read by software from the paper's tables and supplementary files (Rummagene). Names were converted to human gene symbols, whatever the organism studied; row order is not kept.

Column: jci-135-181595-s188.xlsx-Human_total_subtype_marker-Human_total_subtype_marker
Genes (1320): SH3BGRL3 TUBB6 IGFBP5 CTNNBL1 RPL18A TSPAN1 CD84 FRZB TM4SF5 ASS1 ITGA1 ILK MYH9 CCL3 HSPA8 SERPINA9 ATP1B1 GGA2 SLC15A3 EDNRB CD7 CD9 MADCAM1 PCSK1 IGFBP6 RPSA SLC44A4 CCL21 TPP1 TNFAIP6 SNX10 PLEK2 CD4 CTSC LY6E NHERF2 ALOX5AP CLEC5A EMP3 TGFBI CES2 CD22 ISL1 DBI JAM2 CCR7 MS4A2 FBN1 LYPD8 BTG1 DUSP6 NNMT RAB13 MMP3 MT-ND4L HLA-DPA1 TAGLN2 PNRC1 EVL VCAN GREM1 IFI30 PTGS2 TNFAIP3 FXYD3 MAFB ARPC5 MAP1B GBP5 ISLR DUSP11 ECSCR ACVRL1 DPT HEG1 IFITM3 NFKBIA BEX3 CDH11 ARID5B MAOB CTLA4 ID2 CXCL1 EID1 MYL12A KRT18 EMILIN1 GLIPR1 COL6A2 UCP2 HOXB9 COX7B VCL IPO11 CD19 AIF1 LMNA ATP1A1 MRPL33 DNAJC12 MUC2 MMP11 LAPTM5 GPR34 MARCKSL1 NCF4 RETN PDGFRB MT-CYB CRIP2 TNFSF13B NUSAP1 VIM FYB1 NLRP3 EZR TGM2 DUSP21 DUT RRAS ITLN1 FGF7 RARRES2 SIRPA NOTCH4 RHOJ FCRLA PLA2G7 SLC45A3 RPS2 TFF3 HPGD TFF1 PEA15 ENG EIF6 TNFRSF17 DIPK2B MSN CCR1 IL1RN HES1 EMP1 CRISPLD2 CLDN3 ADGRL4 FTL MGST1 IGFBP4 PLPP1 PECAM1 SELP ATP6AP2 REG4 A2M HCFC1R1 CCNL1 HEXB CD99 AKAP12 TRPM2 TPM4 NINJ1 PPDPF TIMP3 S100A8 SIGLEC10 NR4A2 RAMP2 GRN LGALS4 VSIR LITAF PCOLCE PTGER4 IL1R2 SRGN TLR2 CAV1 RGS2 TPSD1 RPL11 GPX2 ECE1 ID1 CALD1 KLRB1 HCAR3 VAMP5 TMEM255B SCG3 SH2D2A FKBP2 GADD45G MYL9 LILRB3 PCDH17 LEPROT YPEL5 CD1C GBP4 CD300E PPA1 MT-ATP8 HLA-A MISP ITGA6 PLOD2 SPINT2 CXCL9 C12orf57 GPX3 ADAMTS1 PDPN GGT5 STXBP2 TUBA1C MFGE8 CYC1 KRT8 MT-ND1 CCN1 F13A1 CST3 AEBP1 KIF5C MT-CO1 ACTB CCL17 PAX4 VWA1 MOB1A SMIM22 SLCO2A1 CD74 SLA NPM1 KIT MARCHF1 SPI1 RASSF6 NCOA7 MMRN1 PIGR YWHAH CD86 COL12A1 TCEA1 KCTD12 DPYSL3 GPR65 STAG3 INSL5 MRC1 SPON2 MBD4 SLCO2B1 EDIL3 SOCS3 TFPI RCN3 TUBB BHLHE40 KLRD1 COL15A1 RAMP3 AKR1C3 PSAP RIPK2 BTG2 CDH17 APOBEC3G ROBO4 CD14 OSM SOD3 HMGA1 CDKN1A SLAMF8 F2R CA1 CD320 ISG15 NEUROG3 PLD4 ZNF331 MT1G TMEM45B ADAM15 RPAIN SNX3 ITGA5 DSE METAP2 FABP1 ATP6V1B2 SH3KBP1 CLDN4 CAPG SCG5 PTPRC MGST2 INSIG1 CTSG COL18A1 S100A12 CCL5 COX6B1 MMP7 HSPH1 CCDC85B ANXA3 H2AZ1 GASK1B STMN2 ARL5B S100A13 COL6A3 IGFBP7 LGALS1 CCL4 MT2A UACA CPE HAPLN1 SEPTIN6 SGCE LAMA4 LAIR1 C11orf96 PRNP NBL1 PPT1 MPEG1 CXCR4 GPR171 SLA2 TLN1 PDLIM3 NCF2 ANXA4 TAGAP COL3A1 SERPINA1 CCL11 RPL28 STX11 PHLDA2 AREG CTSA RPS21 CYBB NES PTN OAZ1 LIMD2 PPP1R15A CD48 CHMP1B CRTAP MT1X CCL18 FERMT2 GJA1 MDK PPP1R14A RNASE6 POLR1D AGR3 DSP CRYAB FOXF1 S100A4 HMGB1 NID1 SERPING1 DCK THBD GGH TCF4 SOD2 C5AR1 TPM1 SYNPO KLK12 IL7R CAVIN3 MAP3K8 LY86 CD1E ADAP2 NPW LIPA BLNK TNFAIP8 IFITM2 CCL20 SEC31A LYZ STMN1 LILRB5 MZB1 COL1A2 IL1B IDO1 NSMCE1 RGS11 TOP2A EGR2 S100A11 CD82 STC1 NR4A1 EFNA1 CEBPD VIL1 KDR IER3 THBS2 ARHGDIB SYT13 RAI14 SYNGR2 CSRP1 NR4A3 NUPR1 SPRY1 MORF4L1 GCSAML SERPINH1 ADH1C CLCA1 ACTR3 PLA2G2A PCDH18 ERLN INHBA CAVIN1 IER5 PERP DDC PTPRB ACKR1 AHNAK CD24 FGL2 RGCC HIF1A ICAM2 RPS23 AHR PTPRM LYN TYROBP MAF CSRP2 FKBP10 LIMS1 CLEC10A SPINK1 HLA-DRB5 FEV SEPTIN1 MGLL COL5A2 FHL2 EPCAM PAPPA2 RHOA PRCP RAC2 H3-3B HMCES NKG7 SWAP70 RNASE11 DERL3 TMEM204 PTPRE MXRA5 PRDX5 CORO1A WDFY4 CCL3L1 VGF TNFRSF12A PLAC9 UQCR10 B2M PHLDA1 ESM1 HLA-DPB1 CLDN5 IL33R COL1A1 LGMN FTH1 KLF4 TNF CALB2 TSC22D3 MS4A8 RGS13 PROX1 CD163 HCLS1 ZFP36L1 CMTM3 CPM GLT8D2 ITM2A NAMPT BID TIGIT JAK1 FKBP1A S100A16 PYY RAB11A ACTA2 FBLN2 SDC2 LAMP2 TIMP2 LGALS3BP MMP12 PDGFRA GJD3 GNLY DPEP1 CYRIB RPS3A KYNU FLT1 CD44 HDC H4C3 ISG20 ARL4C MCAM CD8B PSMB9 RASGEF1B APLN RBPMS ATP5F1C PALLD SRP14 PLEK NOTCH3 KRT20 ITGB2 CXCL3 PARVA RFX3 GIMAP7 STK17B GNS PLSCR1 ATP6AP1 PTTG1 ATP5MC1 GLUL LAIR2 RPL13A TPM2 MNDA AP1S2 TEK COL6A1 COX6A1 ANXA13 EGFL7 PROCR VCAM1 CD83 CXCL16 MTUS1 CD68 PPIB SCARA5 ZEB1 CCN2 TCEAL4 HSPA1B PLD3 CD300A GUK1 NFKBIZ CSF1 WWTR1 LMO4 ATF3 PHACTR1 CD163L1 MYL12B SLC18A2 GUCY2C MYCT1 GCH1 COXFA4L2 EGR1 IER2 DUSP12 RHOC TIMP1 SPTBN1 HERPUD1 QPCT PICALM IGFBP2 C3AR1 JCHAIN CD8A LAPTM4A APLNR CD63 MMP14 ID3 FILIP1L CLEC2D ICAM1 MEF2C CCL2 CXCL8 HRH2 CCRL2 MMRN2 LPXN CHCHD2 RNASET2 CD69 HLA-DQA2 EMCN DEPP1 ANP32B GPR18 CYTIP SLC7A7 MUC12 P2RY13 TNFRSF4 TCIM BCAS4 CXCL13 ERG CFP COX4I1 FCN1 H1-10 CFH C1QA CSTA CEACAM5 POMP ETV1 TPSB2 HEPACAM2 MSR1 ITSN2 HLA-DOB CST7 LEO1 COL4A2 LBH SERPINE2 PAM SRI GABARAPL2 CD34 EFEMP1 BIRC3 OLFML3 DAB2 SPIB RNASE1 COL14A1 WARS1 C1S APOC1 CLIC4 RPS16 RHOG CTSW ADM BGN BMP4 ADGRF5 ESAM HMOX1 COX5A LAP3 TPM3 DSTN FAM3D CD81 PLVAP CDH5 NEXN MFSD1 CNRIP1 OLR1 PSMA7 FUCA1 TPH1 H2AZ2 FAM162A ZFP36 ADAMDEC1 ANGPTL2 TPSAB1 SMIM14 MT-ND3 SGCB ZG16 ATP5MC3 CD3E TSPAN4 ROMO1 MERTK LCK WNT5A DUSP1 S100A6 ANXA6 RPL23A CD36 IL2RG GABARAPL1 SIRPG EFEMP2 SEC14L1 TBXAS1 TXN MS4A7 FCER1G C1orf162 IFI16 PRSS23 RGS10 SMAP2 EDN1 GM2A RAB27B ASPN ELF3 SOX4 RGS21 TMSB4X SHROOM3 S100A14 PALMD TSPAN7 CFLAR CALCRL F3 CTSS GIMAP4 NID2 UBA52 LHFPL6 FBP1 THY1 LGALS3 SCGN TCL1A CCDC80 C3 ITGAV S100P LILRB4 DSG2 CNN3 MT1F POU2AF1 SERPINB1 GPX8 APOBEC3A P2RX5 TFPI2 SERPINB9 RHOH CCL4L2 RASD1 CPVL ST6GALNAC1 TSPAN8 RPLP2 ACSL4 CLEC12A LBR POSTN PMP22 CPB1 RGS14 RASSF4 ANPEP PRSS3 CRYBA2 MT1E SELENBP1 CD3G CPA3 CD52 ZEB2 HCK SELENOP ATP5MF BANK1 RPS27A VSIG4 ELAPOR1 CCL22 MYL6 SERINC2 HLA-DMB FAM114A1 RNF149 ECM1 ETS2 HBEGF RIPOR2 TMPO CD248 ACTG2 LEFTY1 VPREB3 MCEMP1 SLC40A1 UQCRQ PCK1 SLC2A3 MT1H FN1 OTUD1 EAF2 IFNG CD79A NPL ANXA5 DUSP2 ENPP2 FCGRT TM4SF1 HMGCS2 RBP1 REG1A SMARCB1 MPZL2 SPOCK2 PMAIP1 ATP5MG COX6C EBI3 PARP1 XBP1 SEPTIN10 PLAU CACNA1A HTRA1 CXXC4 SIGLEC12 G0S2 IL6ST FCGR1A ANTXR1 RAB34 PCLAF CSF1R SLC11A1 GPNMB STAP1 HES6 MFAP4 ALOX5 ARPC3 PPIA GPRC5A HLA-DMA ANXA1 PRSS8 HLA-DQA1 LCP2 GZMK ARHGAP18 NQO1 SEPTIN11 PTGDS DYSF GCLC VWA5A VEGFA MS4A1 FAU GSTP1 DAPP1 FXYD5 FABP5 TNFRSF18 ACKR3 RPS18 FCGR2B RGS5 SIT1 ADH1B C1QB TCF21 PLPP3 LCP1 PILRA STING1 NOTUM TENT5C CFD FCGR2A NOSTRIN GPX1 RHAG PTAFR SAMHD1 LCN2 OLFM4 CYSTM1 DNAJC15 SOX18 ATP6V0E1 CD55 FOLR2 SPARCL1 PLAC8 DUSP22 CCL19 TNFAIP2 WARS2 GADD45B PTTG1IP HSPA1A RTL8C ATP5MK CD59 SDS EHD2 TMEM54 TAGLN GGTA1 HMGN1 COL5A1 NPC2 MT-ND2 VAMP8 CYB5R3 SFN LTB CLDN7 MGAT1 CTSZ CXCL2 DCN ATP5F1B LDB2 LXN CD200 RPL27A TMEM176A TCEAL9 CD79B GPCPD1 RAB3B CTSB FLNA LY96 DDR2 ASPSCR1 CTSL HS3ST1 ARLN TYMP CLEC2B NCOR2 TREM1 SPARC RPL15 TUBA1B SNX31 RPS20 NOP10 CTSK ACTN1 MARCKS GCG TMSB10 SGK1 S1PR1 LAMP3 TTR INSR LSP1 IRF1 MT-CO3 ADCYAP1 SLC25A5 SLC12A2 TSC22D1 CDH13 SPINK4 CCDC88A HLA-DRA PCSK1N CEACAM6 DDX5 ATP6V1F TREM2 PLAAT4 MYADM COX7A2 PLTP SULF1 ANGPT2 SAMSN1 MYLK CDKN1C CALM1 STOM ADIRF SELENOW NDUFB9 SUCLG1 ANXA2 AGT MXD1 CLIC2 SNAI1 CLEC14A GZMA GZMB S100A10 COL8A1 ACSL1 ARHGEF6 WFDC2 PI3 SPP1 PSME2 XCL2 C1QC LAMC1 CTSH RPS25 RGS12 HSP90AA1 CENPM TGFB1I1 CD37 CD93 PLAUR KLF5 GPX4 LAMB1 COXFA4L3 POU2F2 BATF NFIB PDGFB RHEX FKBP11 PFN1 PLS3 ATP6V0B CHGA IL32 PDK4 PFKFB3 ARRB2 GMFG CTNNAL1 NCKAP1L FSTL1 PAK1 RPS27 SAT1 NAP1L1 CYYR1 CYGB CYBRD1 TMEM141 ARPC2 MT1M SLAMF7 IFNGR1 FCGR3A PRAC1 NAA38 C1R GUCY1B1 GATA2 MT-ND4 TUBA1A IRF8 VWF GNAI2 FAM167B CD96 HPGDS PODXL SELE PLK2 MAL2 FHL1 PPP1R15B ITGB1 MMP9 STK17A MDH2 APOD ASAH1 PLXND1 FABP2 HSPG2 CMA1 BMPR2 LMO2 COX7A1 FOSB PHGR1 ARHGAP29 SERPINF1 TNFRSF1B FOS CALU CLU IL2RA PDLIM1 NEUROD1 FBLN1 CYP2E1 SLC38A11 MMP1 STAT1 ACTR2 IGFBP3 GRINA HLA-DRB1 ADA2 SCPEP1 CDH1 MCL1 PNP ADAMTS9 AKR1B1 STARD10 PPIF CEBPB RGS16 HLA-DQB1 GZMH TIE1 TGFBR2 NRP2 PXDN PIM2 EIF4A3 EHD4 TNFSF10 TXNIP RGS3 AKAP1 RPL21 MS4A4A LTBP4 APLP2 LTC4S TFEC UPP1 BCL2A1 CD3D HLA-E CXCL12 GNG11 ITM2B AGR2 CTHRC1 FPR1 KLF6 PLIN2 CKB GBP1 NPDC1 FPR3 GPR183 CSTB ACTG1 CLEC7A SERPINE1 TMEM176B SDCBP S100B RPL14 APP MT-ATP6 HYAL2 IL3RA CXCL14 GRB2 GPC6 COX5B CHI3L1 KCNA5 PSMB5 JAML CA2 LMOD1 FKBP4 LOXL2 TNC ANXA11 CSF2RA ZFAND5 S100A9 PXK RAB31 JUNB TRPA1 RILPL2 AQP1 XCL1 CARD16 IRF7 BASP1 EREG CD53 CREG1 RHOB FCER1A FKBP5 COTL1 FPR2 FCGBP TM4SF18 SCG2 CAV2 DUSP23 ICOS MXRA8 VDAC1 ENTPD1 CXCL11 ACP5 MGP SLC25A37 EPAS1 PLAT CRIM1 GCSAM C1orf54 WIPF1 IL33 RNF130 MITF FGR AIM2 COL4A1 THBS1 CHGB ELK3 GCHFR INSM1 NRP1 MS4A6A IGSF6 AQP9 RGS22 MYH11 CAPZB ATP1B3 IFI27 LUM SSR4 LILRB2 RBP7 RAB25 MT-CO2 RFX6 CXCL10 CAVIN2 PABPC1 GCA KRT19 GDF15 SEC11C RPS13 SELENOM PKIG ETS1 LGALS2 PTGS1 FSCN1 CTSD CCL13 DNASE1L3 PDE4B HCST APOE LPAR6 KRTCAP3 GSTO1 RDX RGS1 UCN3 MMP2 CLEC4E STAB1 SEPTIN7 LST1 GSN HMGB2 SLPI IRAG2 RBPJ CD2

Column: jci-135-181595-s188.xlsx-Human_total_subtype_marker-Unnamed_7
Genes (1295): IRF7 MAOB CD93 UBA52 KRT19 CD163L1 RARRES2 CXCL12 ADAP2 NKG7 FAM3D PPP1R15B TCL1A MITF LY96 ADGRL4 MS4A7 TIMP3 ACTN1 SOD3 FILIP1L BEX3 CCN2 CCL4L2 S100B CD86 MGST2 CEBPB ATP5MC3 C3 SPTBN1 CD82 COL3A1 CAV1 PARP1 GMFG CSTA MNDA RILPL2 LPXN SELE CFD RAB34 SCG2 CLDN7 VCAM1 ENPP2 ATP6AP2 CPVL CD4 PLD4 ITGA1 ISLR MGAT1 GGH SAMHD1 NEUROD1 ZFP36 LMO2 TUBA1B SHROOM3 LILRB4 CTSZ S100A13 LEPROT CD96 MUC2 HMGN1 BANK1 NRP1 PRAC1 RPS13 VDAC1 MYL6 PECAM1 TPH1 PALLD GLT8D2 PPIF PTGS1 LGALS1 ETS1 PIGR PTGS2 RBP1 BLNK COX5B DYSF RPL21 ATP6V1F MT-ND4 LMOD1 PTPRC IFNGR1 JAK1 COL18A1 LDB2 NOTUM COL5A1 VCL TSPAN1 CDH5 NOSTRIN CYRIB FGF7 BHLHE40 RPL18A FKBP5 BATF IGSF6 APLN SERPINA9 COX5A CYYR1 SDC2 MAL2 LEO1 ST6GALNAC1 PDPN HCK PTN NCOR2 MT1F CSF2RA PERP EMILIN1 BTG1 VWA5A ARHGEF6 EFEMP1 HPGDS TPM4 ITGB1 LSP1 HCAR3 CSF1R EDN1 MDK AKAP12 GNS GCG RGCC VSIR PICALM ACTA2 SRGN CCL19 CLEC10A STXBP2 GPX3 JUNB MT2A CALU NOTCH4 CALB2 NCOA7 SLC15A3 GPX2 BASP1 SPRY1 TOP2A GPX4 IL33R TCF21 DUSP2 PRSS8 ILK LBR TYMP NAA38 GPRC5A ERLN CCDC80 CHI3L1 ARHGAP18 BMP4 SOD2 AGT FOLR2 LAIR2 CCL2 PLAT SIGLEC12 CAVIN3 TIMP2 LEFTY1 CXCL13 IL1RN S100A10 SLPI KLRB1 MT-ATP8 CCL18 GCH1 C11orf96 HMOX1 ATP1B1 RGS10 FCRLA STOM PLS3 SERPINB1 GPNMB MGLL RHEX STX11 MRC1 H4C3 MS4A8 CD55 GSTP1 CTNNBL1 SAMSN1 FABP5 FTL ATP1A1 NUSAP1 REG4 MS4A2 HERPUD1 CRIP2 HS3ST1 DDX5 MZB1 IRAG2 ZG16 HLA-DQA1 LAP3 DIPK2B PCDH17 IL1R2 ID2 LAIR1 TNFRSF12A AQP9 TCIM ECSCR PSMB5 MARCKSL1 MMRN2 MAF NQO1 MT-ND2 FEV SERPINH1 SERPING1 ACTR2 CTSC SCG3 GCHFR WARS1 MS4A6A P2RX5 RPLP2 HLA-DOB DNAJC15 SPI1 LAMB1 ITLN1 CEACAM6 H1-10 PALMD QPCT CDKN1A SELENOW SGK1 CCL3L1 VPREB3 FAM162A CD3E ADA2 F13A1 SELENOP TUBB COL6A1 LCN2 HCFC1R1 SLC45A3 RTL8C COX7B IL1B CD9 ATP5MF MMP3 RPS27 ETS2 MYL12A CCDC85B IDO1 LY86 DCN RNF149 IFNG RPL28 CLDN3 APP C12orf57 WFDC2 PLVAP FOS MMP11 SEPTIN11 SYNPO LAMA4 ICAM1 PFN1 PIM2 AGR3 MCAM CTSS TPSD1 PAK1 ADAMTS1 FGR CLEC4E ADIRF S100A14 CTLA4 RBP7 GNAI2 EMP3 COXFA4L3 GATA2 KCTD12 CALD1 TCEA1 TMSB4X RGS1 HCLS1 DDR2 PPP1R14A F2R YPEL5 TXNIP STAG3 PCOLCE RPS18 ZEB2 EMP1 CLEC2B FBP1 CD74 CD200 SIRPG ARRB2 CEACAM5 MEF2C CD52 HYAL2 CHMP1B EHD2 RAB13 CD24 GASK1B ANTXR1 CDH17 PARVA SERPINE1 GNG11 FCGR1A HRH2 FAM114A1 POU2AF1 CXCL2 HBEGF INSM1 AQP1 NHERF2 SLC38A11 HLA-DRA RIPK2 SPINT2 BGN CD36 CCL13 PCLAF LCP1 NCKAP1L EDNRB ATF3 XBP1 SERPINA1 CSTB JCHAIN MS4A4A KLF5 TNFRSF18 BMPR2 RBPJ VIL1 OSM DSTN C1S LIPA PMAIP1 ATP5F1B COXFA4L2 PPIA COL4A2 GZMB SH3BGRL3 ELF3 PRCP MMP2 TM4SF5 FKBP1A HLA-DRB1 GPC6 GREM1 TSC22D3 TSPAN7 TIMP1 PI3 NPM1 ITGAV RPL14 CXCL10 CXCL3 MFGE8 SFN FKBP2 PXDN MMRN1 TNFAIP8 C1QB NDUFB9 SDCBP SOCS3 ID3 AGR2 SPP1 PLD3 SMAP2 STAB1 HLA-DPA1 NAP1L1 CES2 LIMS1 GBP5 FPR2 IFITM2 TIGIT PCSK1 EGR2 FHL1 CTSW CMTM3 ROMO1 FOSB ITGA6 SELENBP1 HPGD RPS27A NFIB TRPA1 FBLN2 FPR3 CDH1 S100P HLA-DPB1 ARID5B POLR1D MUC12 NR4A2 MTUS1 ATP6V0B COL6A2 HCST WNT5A GGT5 TPM2 SERPINB9 DAPP1 KRT20 EAF2 ACTR3 DSG2 CLIC2 GBP4 IGFBP6 AIF1 NRP2 MT-ND4L SPARCL1 SEPTIN7 IER5 TM4SF1 SULF1 FXYD3 SERPINE2 RIPOR2 GADD45G IPO11 SMIM22 THBD SLAMF8 GPX8 DDC MT1H ANXA5 APLNR SCPEP1 CRYAB ARPC2 IRF8 TXN PLAAT4 POU2F2 CTSG CFLAR VGF CSRP2 GSN KIT SGCE COX7A1 FCGR2A EZR FCER1G SLAMF7 CD248 XCL1 CLEC7A TPM1 IGFBP4 MT1E RPSA CENPM TPSAB1 CXCL1 ARHGDIB GZMA COTL1 ANGPT2 ADCYAP1 CLEC2D VWF FABP2 B2M HSPA8 PMP22 HLA-DRB5 CA2 ERG NES JAM2 WDFY4 RPL11 ASPSCR1 CD34 APLP2 ARPC5 ITGA5 TUBA1C FBN1 NPL BCL2A1 ACP5 ATP6V1B2 DPT METAP2 ESM1 HDC LOXL2 PHLDA2 UCP2 SYNGR2 OLR1 SNX3 BIRC3 TNF NOP10 FTH1 H3-3B PLA2G2A NID2 RPL13A SDS CD48 PKIG CXXC4 MXD1 NR4A1 CNRIP1 CCL17 F3 COL15A1 ZFP36L1 SPIB STK17B CNN3 RPS16 MRPL33 GPR65 PYY PDLIM1 CMA1 THBS1 CKB SEPTIN6 RASD1 COL8A1 SPON2 NEXN RAB27B PTPRE CACNA1A TENT5C CRIM1 REG1A PTTG1 CREG1 MSN FCGBP CD44 MGP MAP3K8 XCL2 EMCN ITM2B OTUD1 A2M SMARCB1 PLOD2 MORF4L1 CAVIN2 ACSL4 VSIG4 GUCY2C GCSAM DSE TMEM176A CXCR4 FBLN1 EFNA1 SRI NLRP3 KLF6 SNX10 EBI3 VIM BCAS4 GABARAPL1 ISG20 KDR SLA IL32 GLUL TSPAN4 RFX6 SEPTIN1 NPW MFSD1 MXRA8 ELK3 CD81 RNASE6 RAMP2 H2AZ1 IL3RA RAB25 STAP1 PLPP3 INHBA TNFRSF4 VWA1 CCL3 PPP1R15A PCDH18 PPA1 ATP5MK MMP9 GDF15 CD1E ZEB1 TMPO ISG15 CAVIN1 CCN1 S100A6 CRTAP PILRA CD300E PDLIM3 RPS3A DSP ANGPTL2 AHR EHD4 OLFML3 C5AR1 STAT1 FCGR2B FLNA ATP1B3 PAM TNFAIP6 SH3KBP1 FERMT2 MMP14 FOXF1 RPAIN C1QC GBP1 CA1 STK17A NNMT MMP7 PLTP FABP1 GPR34 SWAP70 CD3G C3AR1 FN1 MT-ND3 PLAUR SMIM14 PODXL YWHAH CCNL1 PTTG1IP PNP CD3D C1R CCL11 LST1 DNASE1L3 DBI CORO1A TNFRSF1B FRZB BTG2 MPEG1 ROBO4 GUCY1B1 FXYD5 HMGB2 COX6A1 ECE1 HLA-DQB1 TPP1 ANXA2 GSTO1 PHGR1 COX4I1 ALOX5 SLC2A3 FYB1 SOX4 TNFAIP3 CTSL SEC14L1 PLK2 ARPC3 ADH1B ITGB2 LAMP3 MARCKS CXCL8 FKBP11 HMGCS2 TNFSF13B TNFRSF17 HAPLN1 COL1A1 RHOA JAML PRSS23 SPINK4 IFI16 KRT8 CXCL16 HLA-DMB CDH13 CD84 ACSL1 GPX1 PTGER4 MT-CYB RHOH AP1S2 IL2RG RASGEF1B ITSN2 NSMCE1 ADGRF5 RASSF4 MDH2 ANXA13 RAB11A PLAC9 ANXA3 CD53 ITM2A ZNF331 PCSK1N PSMA7 MT1X PHACTR1 ACTG2 COX6B1 FCER1A LAMP2 CPB1 TMEM54 EFEMP2 AHNAK MT-ATP6 HEG1 TPM3 CXCL9 SLC11A1 CAPZB CLDN5 KRT18 GZMK ACTB DUSP23 CLCA1 TUBA1A PDGFRA IL2RA MT1G SEC11C LILRB3 APOBEC3A FAU GPR18 SLC44A4 APOD CST3 PSME2 PTPRB VEGFA MCEMP1 AKR1B1 FLT1 PTAFR KLK12 MAFB CCL5 MT-CO1 SLCO2B1 LGALS4 DUSP1 MISP GZMH IGFBP5 SERINC2 ACKR1 DUT C1orf162 IFI27 AIM2 IGFBP7 SERPINF1 INSR GGA2 ACVRL1 ACTG1 ANP32B ATP5MG CHGB NAMPT RASSF6 HLA-DQA2 CD99 CD163 TIE1 UPP1 CYTIP RBPMS CLIC4 GIMAP7 TCF4 IFITM3 LGALS3BP GM2A CD22 PLAC8 COX7A2 CCL22 SGCB ATP6V0E1 SEPTIN10 TAGLN2 PDGFRB CFH ACKR3 VCAN MOB1A S100A16 RAB31 UACA GRN MFAP4 TSC22D1 IER3 CTSK SYT13 CYC1 IGFBP2 LGALS2 MT-CO3 ARHGAP29 H2AZ2 TLN1 SCG5 MPZL2 CYBB TSPAN8 PRNP ANPEP MSR1 NID1 S100A11 RPS25 FHL2 ATP5F1C LYZ FPR1 PPDPF COL4A1 IFI30 PEA15 S100A9 NUPR1 CHCHD2 DPYSL3 TMSB10 CALCRL PLA2G7 LAPTM4A RGS3 CRISPLD2 PROCR CD79A CPM TNFAIP2 C1orf54 STMN2 TAGAP CAV2 TNC CTSA UCN3 SOX18 HMGB1 CD320 RPS20 ZFAND5 GPCPD1 SEC31A NFKBIZ TM4SF18 TPSB2 PLEK LCP2 CXCL14 HSPH1 PABPC1 TUBB6 SPINK1 HLA-A CSRP1 TMEM141 CD1C SIGLEC10 CD83 APOC1 RPS23 TCEAL9 S1PR1 EPCAM FCN1 RHOB MYADM STMN1 RPL15 SLC25A5 LCK CFP RNASET2 G0S2 GRINA PLIN2 SCARA5 CCL20 RHOC COX6C MADCAM1 SPOCK2 SUCLG1 PCK1 GCA GIMAP4 HES1 MYH9 SLC12A2 SSR4 TGM2 ARL5B APOE ELAPOR1 SPARC RHOG ADAMDEC1 NINJ1 CPE RPS2 UQCR10 MBD4 EGR1 GPR171 MT1M PDK4 CCL4 CD37 SNAI1 S100A8 TFEC MS4A1 LGALS3 CD8A TMEM45B CLU DEPP1 CEBPD LTBP4 ATP6AP1 LYN CD68 AKR1C3 HOXB9 LAPTM5 LIMD2 LYPD8 GPR183 LBH ANXA4 GRB2 CCDC88A IL7R LY6E RCN3 MXRA5 MAP1B C1QA TMEM255B PDE4B PTGDS ASAH1 FCGR3A ID1 CYB5R3 PLAU PDGFB GGTA1 CCRL2 CD79B PPT1 LILRB5 CCR1 RGS5 POMP TFPI2 ALOX5AP RNF130 MYL12B EIF6 LAMC1 SIRPA PFKFB3 LTC4S HSP90AA1 CLEC5A EIF4A3 TGFBR2 GCLC ARL4C TGFB1I1 GLIPR1 LILRB2 ENTPD1 OAZ1 TREM2 TMEM176B MYLK HSPA1A CD63 NR4A3 PRDX5 AREG ASPN COL5A2 RPS21 RAC2 TBXAS1 TNFSF10 RGS13 PXK MMP1 CAPG S100A4 CLEC14A ADM RDX BID APOBEC3G WIPF1 COL1A2 GUK1 POSTN HEPACAM2 TREM1 COL6A3 TFF3 NCF4 CD19 CD59 CRYBA2 LGMN IL33 TYROBP UQCRQ TFF1 SAT1 INSL5 PLXND1 ADH1C PSMB9 VAMP8 MYCT1 CSF1 CTSB PTPRM ESAM GNLY NFKBIA COL14A1 PLPP1 LHFPL6 FGL2 KRTCAP3 HIF1A CTSD ATP5MC1 CTSH MMP12 RGS16 LMO4 CD69 NPDC1 FAM167B RETN ICAM2 FUCA1 FSTL1 DPEP1 DCK ADAM15 SH2D2A FKBP10 CDH11 FSCN1 PLSCR1 SIT1 CHGA ENG GJA1 SLC7A7 ICOS NOTCH3 HSPA1B NCF2 RAI14 RRAS CARD16 CYGB CDKN1C KYNU HSPG2 CD2 LMNA HLA-DMA RGS2 EPAS1 EDIL3 DERL3 LUM CD7 EGFL7 EID1 PPIB SELP GADD45B GABARAPL2 ASS1 CPA3 PRSS3 RHOJ OLFM4 RPL27A NEUROG3 LTB RAB3B IL6ST HLA-E NBL1 CD14 PSAP CALM1 LXN CTHRC1 KIF5C ANXA6 VAMP5 MERTK TAGLN KLF4 HEXB EREG ETV1 ARLN TLR2 MYL9 ADAMTS9 MT-ND1 THBS2 COL12A1 HMCES CYBRD1 SLC40A1 SRP14 SLC25A37 P2RY13 TFPI ECM1 AEBP1 MYH11 TGFBI HTRA1 IRF1 FCGRT SLC18A2 CD8B DNAJC12 LPAR6 IER2 SELENOM DUSP6 STARD10 ISL1 MT-CO2 THY1 CYSTM1 WWTR1 PHLDA1 RFX3 PROX1 STING1 HES6 CD300A TMEM204 RAMP3 CST7 SLCO2A1 MCL1 RPL23A STC1 PAPPA2 S100A12 CLDN4 MARCHF1 MGST1 TTR ANXA1 TEK KLRD1 TCEAL4 HMGA1 CCR7 CTNNAL1 PNRC1 GCSAML NPC2 RNASE1 PAX4 EVL INSIG1 SCGN IGFBP3 LITAF DAB2

Column: jci-135-181595-s188.xlsx-Human_Epi_subtype_marker-Human_Epi_subtype_marker
Genes (616): LLGL2 SAT1 CCNL2 S100A16 CDKN2A ELF1 IL32 DMBT1 DSC2 HLA-DRB1 JUND IFI27 HSPB1 SLC26A2 RPL13A PRSS22 SNRPB CXCL1 DEK WARS1 ATP5MC3 UBE2L6 CA4 TUBA1C ENO2 OSCAR KRT8 RAD21 CXCL8 CKS2 CREB3L1 EIF3B PLS1 TPM4 ETHE1 COMMD6 EPS8L2 ISG15 MUC13 CLCA1 PLA2G10 IER2 TDP2 CKAP4 S100A11 CYP3A5 CCL4 UBA52 ZG16 NUCB2 HMGB1 MLPH SI LAMC2 JUP NUB1 NUPR1 IDO1 AKAP9 UBC YBX1 FTH1 NAP1L1 PLCB4 TUBB SUCLG1 RPS21 DUT TESC TMC5 PSMB3 COMT RNF213 BRI3 CHCHD10 RPL30 MT1F CKB TNFAIP3 HERPUD1 ADIRF FABP5 SNRPD2 APCDD1 HSD11B2 CEACAM1 REG3A SLPI CENPN HMMR SERINC2 KIF20B RPL27 RHOC PRSS23 TFF1 MT-ND1 PIGR PSMA1 RANBP1 BMP4 KLF4 SRI KRT20 NQO1 PPDPF GPA33 POLR1D TUBB4B MYO7B ANXA2 LAMB3 ATP5F1E AHNAK SPINK5 CST1 RHAG ATP6V1F PLAC8 GLUL BTG2 HSPA5 ZFAND2A VSIG2 SYNGR2 NUCKS1 HLA-DRA NICOL1 ID3 JUN YBX3 RPS4X CTSB JUNB CCNB2 HSPA1A FOSB GCC2 MUC5B SPINK4 SLC26A3 ACTB ROCK2 ATRX COX5A MTIF3 CDK1 RPL10A RPL31 WASHC3 GPR15LG HLA-B NUSAP1 FAM3D NTHL1 DNAJB1 ANXA13 ENGASE UPP1 GBP4 CCL4L2 RAMP1 PKIB ASCL2 CLDN4 GUK1 BAG3 HLA-DPA1 SPINK1 RPL35 RACK1 MAOA CES2 SMC2 SMIM26 NDUFB9 FCGBP FAM162A TGFBI PTMS EGR1 MAPK8IP3 KRT81 H4C3 REG4 PSMA3 STARD10 APOL1 LACTB2 MT-ND5 AREG PHLDA1 GDF15 RPS4Y1 GMNN RPL39 SERPINA1 UBL5 SULT1B1 RPL41 CA7 DUSP1 LDHA AXIN2 TMBIM1 COL9A3 LCN2 ITGB1 CXCL14 CST3 MACROH2A1 ATP5PO CA11 MMP7 RPL7A H2AJ DHRS9 ANXA1 TUBA1B FABP2 UBE2T ENY2 MYH7B SNRPB2 RPL21 CHP2 ST6GALNAC1 EBPL CCL3 PKM CXCL12 MT1H SLC44A4 PHGR1 PLLP KRT19 PSME2 ANO9 KRT17 ZFP36 LIMA1 MDK YWHAZ LGALS3 KRT6B RPL37 HSPH1 MGST1 DSG3 EPSTI1 PAFAH1B3 SPDEF RAC1 DYNLRB1 SMIM14 CXCL11 ATF3 TAX1BP1 DACH1 CCL28 RPL18 ECM1 S100A4 CD24 CENPW TUBB1 PMEPA1 ADH1C RPL10 MT1M SELENBP1 UBE2C MARCKSL1 RPL19 HLA-E RAB27A RPL8 NUCLEOLIN H2AZ1 PLEC SERPINB1 FXYD3 MYC RND3 LY6E DNAJC15 TMPO BAIAP2L1 TOP2A B3GALT5 MSLN ROMO1 FXYD5 LGALS4 ITGB4 GPRC5A REG1A VEGFA FHL2 ASS1 BAZ2B TPT1 SPIB CDCA7 PCLAF AKR1C3 GSN LDHB KMT2C KLK1 CD74 LGALS2 CALB1 CAPN2 RBM6 IFITM3 RPS14 SFN RPS19 PEBP1 XBP1 TIMP1 UGT2B17 CEACAM6 JCHAIN ITLN1 CDC25B FTL BHLHE40 PLAUR SMIM24 CXCL10 RPL13 STAT1 RARRES2 MUC12 CBX3 PLAAT4 IFI35 RPS2 SDCBP2 SRRM2 ACTN1 HLA-DPB1 RBP1 CA12 SLIRP CCNB1 HLA-A LGALS1 MUC4 PCNA SERPINA11 TK1 NR4A1 INF2 TACSTD2 DUOX2 S100A10 CLDN2 MIF MT1G GCNT3 GSTP1 MUC2 PERP DUSP2 PTTG1 BAIAP2L2 PSMA7 PLA2G2A HMGB2 NDRG1 CA2 SIAE CEACAM5 ZMYND8 TSPAN1 TTYH3 FABP1 ASPSCR1 TPX2 ABR RGS1 RPS11 ZMIZ2 MZB1 PSMB9 CEACAM7 S100A14 KRT23 WFDC2 SEMA3B MT2A ZFP36L1 SLC16A3 PAXBP1 ITPR2 RPS18 MT1E B3GNT7 PGGHG ERO1A B2M HLA-C CDC42EP5 MCM7 GNAS EIF3H HMGCS2 RPS16 QPCT HMGA1 RIPK2 HEBP2 UGT2A3 TFF2 SCEL SQOR ACADVL MKI67 IER3 PPP1R15A OLFM4 RPS15A RPS7 LAMP1 EZR CDKN1A SERPINB5 HPGD PGK1 SCD KLF6 HES1 IFT25 CTSA HLA-DRB5 TAP1 ISG20 CLIC3 EMP1 CD9 TPPP3 RNASEH2B STMN1 ATP10B FLNA ALDOB CEL ARGLU1 SRGN SLC40A1 ANXA3 MT-ND4L PARM1 CD55 REP15 MT1X TPM1 DMKN S100A6 PON2 NOTUM COX6C TCEA3 CEBPB CKAP2 PI3 SSBP1 TMEM176A SOX4 RPL12 DEFA5 AGR2 KRT18 NKD1 PSMB7 SLC2A1 SQSTM1 DDIT4 IRF1 LYZ RBIS FOS UQCRB RPS23 ATOH1 PTPN12 TCF25 CYSTM1 CTSS SULT2B1 OPTN GTF3A DYNLT3 NFAT5 RNASE1 PCK1 CD52 CA1 FRYL HSPA6 GAL MS4A12 TMEM176B CCL5 HNRNPA2B1 TMEM54 MRPL51 PSMF1 RPL23 S100P NEDD4L CAP1 ADGRG1 TSPAN13 POMP CD44 GBP1 ARL6IP1 CCL20 ANKRD37 TSPAN3 HSPA1B MRPL13 GNB2 PHLDA2 PLXNB1 KRT6A LAMA3 NFKBIA NXPE4 BST2 CDA LEFTY1 BIRC3 TROAP HEPACAM2 SLC25A6 DEFA6 TRAM1 CSTB HSPE1 TNFRSF12A CENPF FUOM RPL5 CXCL13 RPS6 EIF6 PFDN5 SELENOP RPA3 RPL3 HIGD1A BAMBI ACIN1 C12orf75 INSIG1 PDZK1IP1 NACA LMO7 GPX3 CCL14 MAP3K20 ICAM1 KLK6 ID1 AZGP1 DUOXA2 RASD1 HLA-F RPL37A SYTL2 EDN1 RHOB FAU CD69 ELOC MUC1 ECH1 GOLM1 CDKN3 TFF3 KLK10 RPS27A AGR3 GPX2 BACE2 QPRT COXFA4L3 SPATS2L ELAPOR1 RNF43 MAP1LC3B CLCA4 SNRPF ATP5F1D BCAS1 TRIM31 MT-ND3 ARHGAP4 PRAC1 RPL6 ITM2C TPSG1 H2AZ2 TM4SF1 GGH SH3BGRL3 DPEP1 FABP3 AP1G2 RPS5 PDCD5

Column: jci-135-181595-s188.xlsx-Human_Epi_subtype_marker-Unnamed_7
Genes (603): ELAPOR1 RAC1 SERINC2 DUSP1 TESC EZR PFDN5 SERPINA1 NDRG1 EIF3B CKB ATOH1 AKAP9 MUC5B BMP4 GNAS TSPAN13 KRT20 HLA-C PLEC GSN RPL13 LCN2 YWHAZ DUSP2 SEMA3B DPEP1 LYZ RPL39 HMGB1 EIF6 FXYD3 MCM7 HPGD NICOL1 ENGASE YBX1 ATP5F1E C12orf75 ATF3 FAM162A GOLM1 MT1H HSPE1 GSTP1 MACROH2A1 STAT1 CHP2 COX6C AKR1C3 QPRT TPM1 PGK1 DEFA5 CXCL10 HEPACAM2 TCF25 ECH1 RNF43 CXCL14 FLNA SRRM2 S100A4 PSMA3 SLIRP CA1 PCLAF RAB27A PSMB7 MUC2 IFITM3 CTSS CENPN CEACAM7 CA4 ERO1A SMIM14 CXCL11 FTH1 PHLDA2 RPL23 CDA CTSA MAP1LC3B AZGP1 IL32 SIAE RPL10A MT-ND1 DNAJC15 PSMA7 RND3 DHRS9 CALB1 KLK1 DMKN NR4A1 SPINK5 SULT2B1 NDUFB9 CDC25B HERPUD1 SLC26A2 CCNB1 TAX1BP1 RPL31 SUCLG1 CEBPB KIF20B HIGD1A S100A14 PSMA1 DSC2 PLAC8 CAP1 PRSS23 SLC25A6 COL9A3 TPM4 ARL6IP1 CD24 PON2 CA2 HSPA6 SPINK4 RNASE1 BAIAP2L2 CDKN2A CLCA4 RIPK2 AHNAK AREG ASPSCR1 ANXA13 NUCLEOLIN ACTN1 JUNB SLC40A1 SNRPF DNAJB1 PIGR PPP1R15A BAG3 SERPINB1 CXCL1 PERP UBA52 ECM1 PGGHG DACH1 UBC JCHAIN MAP3K20 S100A10 MIF MMP7 ITGB4 LGALS1 SH3BGRL3 DUT TAP1 TPT1 VEGFA ALDOB MAPK8IP3 HMGA1 FOS NAP1L1 JUP RPS23 TM4SF1 UGT2B17 CYP3A5 HLA-DPB1 MT1E NTHL1 COMMD6 PHGR1 SNRPB2 GPX2 BHLHE40 S100A6 COXFA4L3 H2AJ ARGLU1 SDCBP2 ANO9 ATP6V1F WASHC3 RPS4Y1 CD44 FUOM ITLN1 FABP1 HSPA1B MT2A PLA2G10 AP1G2 STARD10 FAM3D HES1 B3GNT7 EPS8L2 GPR15LG EMP1 TROAP TMEM176A RPS5 DYNLT3 ITM2C CES2 RPS21 MT-ND3 BTG2 CDKN1A FABP5 RHOB LGALS4 B2M SNRPB HSD11B2 TNFRSF12A NUSAP1 PCNA LDHA PTTG1 KMT2C HSPA1A B3GALT5 SYTL2 RBP1 CD69 RASD1 ADH1C GGH RBIS EBPL ISG20 TTYH3 SRI TMPO CD9 TSPAN3 SQSTM1 ROMO1 CENPW BST2 RPL19 CLDN4 ZG16 SOX4 SLC26A3 KRT18 MAOA DEFA6 TFF3 POLR1D MT1F REG3A PHLDA1 NQO1 OLFM4 EPSTI1 SMIM26 KRT19 TDP2 NFAT5 LACTB2 LMO7 ETHE1 RNF213 RACK1 AGR3 ACADVL MUC4 VSIG2 SELENBP1 TMC5 ZFP36L1 UBE2C FOSB ISG15 PMEPA1 NOTUM SCEL CREB3L1 MLPH RPS18 GPRC5A REG1A ARHGAP4 H2AZ1 MT-ND5 ZMIZ2 RHOC CD74 GPX3 EIF3H CCL5 RPL37A CDCA7 HMMR TFF2 FABP2 PLS1 BACE2 SLC16A3 TMEM54 ENY2 UQCRB ADGRG1 SLC2A1 TCEA3 RARRES2 MT-ND4L RPS14 CDKN3 SAT1 RPL12 LAMB3 MRPL51 EDN1 MTIF3 COMT ID3 LGALS2 ANXA2 SRGN PPDPF TGFBI RPL35 ACIN1 CKS2 S100A16 RPL21 TUBB WFDC2 UBL5 KLF6 MT1X MRPL13 LDHB APCDD1 CEACAM1 RPS7 MT1M H4C3 RPL27 PLXNB1 RAD21 ATRX GAL TUBA1B GMNN ATP5PO ZFP36 RPL5 H2AZ2 SYNGR2 RNASEH2B WARS1 CCL3 RPL8 MGST1 ZFAND2A RPS27A TRAM1 KRT8 CLDN2 FHL2 LAMC2 KRT6B ITGB1 FCGBP SMIM24 CCNL2 IRF1 BCAS1 PCK1 KRT23 IFI35 KRT17 SPATS2L CXCL13 PSMB3 ACTB CTSB LIMA1 RPS15A CA7 BAMBI ANXA3 SFN CENPF ENO2 ZMYND8 HLA-B ATP5F1D PTPN12 ATP5MC3 GNB2 SERPINB5 TUBA1C QPCT BAZ2B PLA2G2A GCC2 S100A11 GCNT3 TMEM176B RPL6 GPA33 PDCD5 FAU CST1 TPSG1 ST6GALNAC1 CSTB HLA-E LAMP1 RPL3 NFKBIA CDK1 TNFAIP3 TK1 CXCL8 MUC12 HNRNPA2B1 PAFAH1B3 GLUL BIRC3 APOL1 CLCA1 RPL37 HLA-DPA1 DUOXA2 ABR NXPE4 TUBB4B TMBIM1 CEACAM5 KLF4 CKAP2 HLA-DRB5 SCD DUOX2 SMC2 HLA-A CCL4 INSIG1 MDK GBP1 FXYD5 SLPI RGS1 ANKRD37 NUPR1 PEBP1 RANBP1 RPL13A CCL28 INF2 CEACAM6 NKD1 AGR2 ANXA1 IDO1 CCL4L2 TOP2A CCNB2 ID1 UBE2L6 PRAC1 DEK TPPP3 CCL20 PLCB4 SLC44A4 HSPA5 DMBT1 SULT1B1 TACSTD2 SPINK1 PSMB9 TIMP1 MZB1 NUCKS1 RPS4X CAPN2 HSPB1 LAMA3 PSME2 EGR1 HLA-DRB1 CDC42EP5 PI3 MYO7B YBX3 RPS6 DYNLRB1 ELF1 GDF15 MS4A12 ELOC HEBP2 RBM6 TPX2 SSBP1 PARM1 RPS19 MYH7B LEFTY1 GUK1 NUB1 PDZK1IP1 SELENOP PLAUR AXIN2 RPL7A REP15 CHCHD10 HMGB2 CBX3 TFF1 MARCKSL1 CD55 PAXBP1 RAMP1 JUN MSLN DSG3 FRYL KLK10 UGT2A3 IFI27 JUND LY6E COX5A HMGCS2 GTF3A CLIC3 IER2 OPTN PRSS22 ASCL2 NUCB2 UPP1 ADIRF HLA-F S100P HLA-DRA STMN1 RPL10 MUC13 MT1G TRIM31 RPL41 POMP SI CST3 RPS2 KRT6A PTMS SQOR RPL18 RPS11 FTL PKIB XBP1 RPA3 BAIAP2L1 SPIB NACA RPS16 NEDD4L ITPR2 SPDEF ROCK2 ASS1 HSPH1 LLGL2 KLK6 CYSTM1 ICAM1 CEL LGALS3 RPL30 ATP10B IER3 DDIT4 BRI3 PLAAT4 MUC1 REG4 UBE2T SNRPD2 TSPAN1 PKM MKI67 CKAP4 MYC CD52 GBP4

Column: jci-135-181595-s188.xlsx-Human_Epitumor_subtype_marker-Human_Epitumor_subtype_marker; jci-135-181595-s188.xlsx-Human_Epitumor_subtype_marker-Unnamed_7
Genes (178): CTSB GUCA2A SERPINB5 ACTB SEMA3B JUNB MUC2 CSTB ANXA1 SLC25A6 TM4SF1 ATF3 TMBIM1 TSPAN1 MMP7 RPS4X SAT1 RPS19 ZFP36 H2AZ1 TUBA1B CEACAM6 S100A4 JUP RPL13A PHLDA2 KRT8 GPRC5A HSPB1 CLDN3 DACH1 RPL5 RHOC RPS26 RPL18 RAMP1 PLAUR CENPF PPP1R15A FABP1 IER3 COL9A3 PFDN5 LAMC2 TPM4 MYC KRT19 CLIC3 RPL21 MSLN HSPA1B SDCBP2 S100A16 EMP1 ADIRF CXCL3 PRSS22 S100A11 LCN2 SH3BGRL3 RPS15A RPS16 PGK1 RPL3 UBE2C SERPINB1 MT-ND4L KRT17 NFKBIA DUSP2 TFF2 SLC2A1 PHGR1 KRT6A BAMBI PEBP1 SOX4 FTL INSIG1 HSPA6 PDZK1IP1 SFN HMGA1 RPL6 SERINC2 CES2 DNAJB1 SLC44A4 KLK10 DHRS9 S100A14 CXCL8 AOC1 TFF1 RPS11 S100P IL32 HSPA5 SCEL CALB1 CEACAM7 RBP1 OLFM4 REG1A CLDN4 SNRPD2 TOP2A ERO1A RPL10 CAPN2 CST3 MUC1 CEACAM5 LAMA3 HEBP2 FTH1 LDHB DUOXA2 EZR KLK6 QSOX1 CYP3A5 ANXA3 GPX2 BRI3 GGH HMGB2 RPLP1 ANXA2 RPS5 ITGB4 PLAC8 TMEM54 WFDC2 ACTG1 RPS14 COMMD6 CEBPB PTMS RPL12 BAG3 OPTN RPS23 SLPI NOTUM CD55 S100A10 CXCL1 PI3 KRT6B PERP TNFRSF12A CDKN1A KRT18 DDIT4 GTF3A SNORC TACSTD2 ZFAND2A DUSP1 FCGRT TIMP1 YBX1 MAP1LC3B GPX3 ARGLU1 LAMB3 ISG20 HLA-A RPL41 UPP1 SLC16A3 ASPSCR1 FHL2 TPPP3 S100A6 CEACAM1 KLF6
